Paper: PMC7582157
Gene lists read by software from the paper's tables and supplementary files (Rummagene). Names were converted to human gene symbols, whatever the organism studied; row order is not kept.

Column: 41419_2020_Article_3117.nxml--Unnamed_0
Caption: gene, which was determined through the 2–ΔΔCt method. The primers are listed in Table **1**  The primers sequencep21cyclin D1cyclin B1p27β-actinALDH1c-MycKLF4NanogSox2ABCG2AXIN2MMP7PPARDHES1CCND3GLI1HHIP
Genes (12): ABCG2 ALDH1A1 AXIN2 CCND3 GLI1 HES1 HHIP KLF4 MMP7 MYC PPARD TCEAL1
